Paper: PMC10682409 (part 2 of 2)
Source: Rummagene, which extracts columns of genes from supplementary tables. Genes are given as human symbols even where the study used another organism, and not in the table's order.

Column: 41419_2023_6301_MOESM4_ESM.xlsx-RI_MATS_JCEC-GeneID
Caption: TCGA cohort showed that the expression of BCL2L2 and SF3B1 was positively correlated (Figure **S4**)  Table S4
Genes (1933): RECQL, PAQR4, EME1, FAM135A, ABL2, MLST8, ARIH2, SOFU1, ANKZF1, AK2, ATAD3B, CANT1, ZSCAN21, PICK1, VAC14, ARHGEF9, RNF146, TP53I3, XBP1, TSEN34, SYTL1, NR2C2AP, USP42, E2F4, ZNF782, PIANP, ILKAP, APOBEC3G, PLEKHH3, PCNX3, MSTO1, AUP1, PNISR, TRIM41, ARHGAP27, MAX, BCAM, NAIF1, KDM2B, EYA4, TMEM134, TBC1D2B, C16orf86, DENND2B, VCPKMT, EARS2, NDRG2, SH3GLB2, TMEM138, ZNF841, ZNF311, ERBB2, FCHSD1, TCF3, CCDC14, SS18L1, HOXA1, DMAP1, MCM3, BCS1L, ZNF692, FUBP1, MAPKAPK5, EXOSC2, RBM23, FAAP20, INTS1, RPS9, ARFRP1, GSDMB, IMPDH1, RRAGB, MEOX1, RPL37, SETD4, TRMT2B, ARHGEF4, INTS6L, TAF1C, PPP4R3A, POLR1H, SDK1, ZNF582, ZCCHC18, HEATR5B, SLC25A11, WASHC2A, SEPTIN10, NACAD, PSMC3IP, GAREM2, CIZ1, C11orf24, ATP10A, SFXN4, MYPOP, HIBCH, C22orf23, CCNT2, KPNA5, TRIM28, NRSN2, CD164, RPL17, GPX1, LENG8, RASA4, IL32, CNTROB, AOPEP, ZNF518A, COQ6, FAM86B1, SLC25A3, CSAD, FNBP4, CFAP410, SPMIP4, AVPR2, RPP40, SALL2, PTPRD, THUMPD1, DUSP18, KIF18B, PPCS, ZNF37A, SRRM1, ETAA1, AHI1, TYMP, FNBP1L, VPS8, RPL7L1, URM1, PHPT1, NR1H3, NUDT16, NFYC, CUL9, MFSD8, MBTPS1, RBM41, CD59, COPZ1, APOBEC3D, ZNF776, SLC35D1, SH2D5, CASC3, LLGL2, ZBTB25, HES4, TRMT10B, SLC39A7, BRME1, CEP83, UBE2D4, DENND3, CXCL8, CAD, IVD, GPR137, HNRNPM, BCL3, VRK3, ZBTB44, CEP68, DAB2IP, EPHB2, PYCR1, RBAK, RNMT, NNT, AGXT2, DNAH1, PTP4A3, CDK11B, C5orf24, NOP16, LTO1, RGS14, NFRKB, TIMCC, ZNF334, ZFAND5, CCHCR1, SLC35H1, RANGRF, ZKSCAN1, CYTH1, NEK7, PAK3, MTIF3, EMID1, RAB1B, COL25A1, TUBB, POGK, RANBP1, IGF2BP2, SPACA9, MARS1, B4GALNT1, MTF2, CRYBA2, CD74, NRBP2, HIP1, CAPRIN2, SLC33A1, IGF1R, UBE2V1, DNAJC4, PLD2, PLK2, ZDHHC11B, NPEPPS, PIGO, TMEM80, MRFAP1, TEPSIN, ZNF529, CELF5, TSSC4, PDE6B, MICAL2, STX4, UQCRC1, WHRN, FHIP2B, STEAP2, PELP1, MYCL, ATP5F1D, TYK2, KHSRP, TK2, LRRC27, MCM4, DOLPP1, TRO, PRKAR2A, PLCD1, RBM48, DMRT2, BDNF, RAP2C, ZSCAN12, EXOSC10, SDF4, EFHC1, SOCS2, CARD19, PLEKHG5, UCKL1, THOC2, SREBF1, REV1, CIRBP, SLC9A7, HAUS5, NID2, MAPK15, AURKAIP1, EHBP1L1, SFSWAP, KNOP1, ZDHHC8, CENPX, GLYR1, HEMK1, POLR2J, HDHD5, PSMD12, CDKN1C, PPIL2, DMAC2, ABHD1, TCIRG1, DNPH1, HIKESHI, BRD1, UROS, PNMA3, ANKRD13B, LRP6, GIT1, CREBZF, PDHB, MAP3K12, OTUD5, ADD3, SRSF11, TARDBP, TSC2, RPL13, OXNAD1, CPSF7, DPAGT1, SLC5A6, TMC6, PMEL, PTP4A1, OXLD1, WDR89, EXOG, ZNF202, MTG2, RND2, SLBP, WSB1, FYCO1, FTSJ1, KLHL42, BCAP31, MAPK8IP3, NCKIPSD, STRBP, TRPC4, MFAP3L, PHACTR1, IL18R1, EVL, MOV10, POFUT2, GRK6, PHKA2, TBC1D20, B3GALNT1, PHAF1, RHBDD3, MTSS1, MIER1, TUBG1, RPL8, SACK1A, PLEKHH1, DHRS12, FOSB, TSPYL2, ELP5, ARMCX4, SCYL1, CLIP4, CYP2R1, MAP7D1, TRMT1, CLN3, L3MBTL2, PABIR3, ACSM3, PTTG1, ICAM3, ZNF346, LSMEM1, TMEM147, GOSR2, CAPN15, TCEAL4, CDCA2, PYGB, CADM2, CIART, BSDC1, RELL2, TMIE, NFX1, SMPD1, UBAC2, PTPRE, ECHDC2, TBCD, ARL16, UIMC1, TP53, CEP131, DDX55, ING5, KLF4, GGA3, LCOR, HPS4, DIS3L2, CLIC1, NLRP3, TTC13, ACTG1, ZNF717, NDOR1, PIGG, THYN1, SUMF2, SRRT, GCSAM, ATG3, RRP12, SMTN, METTL21A, TRIM33, SLC75A1, INPPL1, ZDHHC15, ZNRD2, FZD6, TFAP2A, ZBED11, IP6K2, ALG9, PIN1, FLYWCH1, GFRA1, GPHRB, TAPBPL, PHYKPL, OAT, PRSS53, PGAP3, KIAA1217, SPATS2, GSDMD, NFKBIB, IQCK, RINT1, ALS2CL, PLCD4, AGPAT3, NISCH, TERF1, FXR1, ZNF281, TDRKH, CRACR2B, CCNG1, PJVK, EML5, MED8, PEX5, DHX38, ZNF426, WDR13, NSUN5, MCM7, PTDSS2, PIGL, REXO1, POLE, REV3L, NOM1, KIF12, MBOAT2, THRAP3, ARL6, SLC39A13, TMEM191B, SNCA, FANCE, DDX51, RPRD1A, MIS12, BET1L, STIL, CARS2, PLEKHJ1, IQSEC3, CKAP2L, RBM4B, PPM1A, TTF2, RWDD2A, FOXP3, RPL15, ACADVL, IZUMO4, DNAH5, ZNF652, UBE2N, NAPB, PAG1, PYY, EFEMP2, TMEM164, KMT5C, DPY19L3, PABIR2, FLAD1, P4HB, RTL8A, STYX, MRPL43, ZFTRAF1, SBSN, DPF2, RUSC1, ZNF420, IMP4, MTHFD2L, CIDEB, ERLIN1, RALGPS1, SLC22A15, ZNF174, FAM3A, SPATA6L, ADGRB2, THNSL2, SYNM, ABHD4, TMEM120A, STK38L, OSGEPL1, INPP5J, D2HGDH, CCNL2, CCP110, MUTYH, SAMD9L, GOLGA6L4, WDR48, IFFO1, ALKBH7, PSMG4, ODR4, RBM11, TKT, GGA1, SETD6, HCN3, UBAP1, NAA38, FPGT, SEC23IP, MAPK11, TMEM234, SPIN2A, MIDN, PSPC1, RIOK3, EXOSC7, ARRDC3, TMEM250, GCNT2, SRSF7, PLCB2, PDE4D, ALKBH6, HNRNPH1, MAP4K2, MED15, HDAC8, CARMIL2, PLEKHO1, ATP6V0B, STARD3, RPL36, IQCE, PABPC1L, RCOR3, ZDHHC6, NKIRAS2, CAMK1, SCYL3, L3HYPDH, ZDHHC4, PQBP1, LPCAT3, GORASP1, RARS2, KIF14, MRPL55, CENPT, STX16, TMEM91, TULP3, PGBD1, PLPPR3, ZNF706, CC2D1B, DBF4B, RNF167, MRPL4, CFAP298, SLC35B4, RBM10, IDH3G, USP48, AGER, SPDL1, TRIM74, HTRA2, RPS16, LARP1B, MPHOSPH9, RNF166, MSANTD1, MAST4, ATP6V0A1, DDX19A, KIAA1549, NPR2, RBM27, TTC38, CRIM1, MRPL30, TUT7, ZNG1B, SNX11, CEP170, EDRF1, ANKRD28, ZBTB46, DISP2, WHR1, HEXD, ADAT2, ZNHIT6, PER3, PRAME, KCTD13, ZNF26, SULT4A1, DMTF1, ROPN1L, N4BP3, C1QL4, GSTM4, KLF7, FDPS, HEMK2, ZNF821, SETMAR, WDR73, TBKBP1, KLHL5, C1QTNF2, TRPM7, GJC1, WDR97, TTBK2, KIF22, SRSF5, YJU2B, MEF2A, SRPK2, ARL17A, ZNF789, SAXO2, CPNE9, ECHS1, QTGAL, MOSPD3, JUP, ZNF517, ATP5PF, PPIE, GAA, VIPAS39, NEIL1, NAPEPLD, SMG1, TBCA, ADAT1, LRFN4, CDK18, MIGA2, RAPGEF3, CUTA, MYO7B, STX10, PPFIA4, BBS7, CCDC15, SNX17, MTMR7, NMT1, SPIN2B, PML, TRMT44, RPS6KL1, PCM1, JRKL, NXPH4, LOC112268458, PRPF31, EXPH5, ZBTB35, SRA1, RUFY3, KAT8, RPL28, CHLSN, RPS21, NAPRT, QTMAN, ARMCX2, LRRC51, PGS1, REPIN1, PITPNM1, ANKRD10, MPHOSPH8, TMEM41B, INPP4A, CSTF3, SLF1, TLCD5, NAF1, ATRX, C18orf21, SLC25A35, TYW3, DMTN, PDCD11, PLD3, MMGT1, CSTPP1, PPP2R2D, DMKN, PFN1, NEK1, CDK5RAP3, ANKRD13D, ECH1, MYBBP1A, ZNF282, FYRD1, SMARCD1, CEP164, ITPA, MAP4, CAV1, ARHGEF18, RBM19, PPM1N, HMGN1, TMEM106A, MCL1, CDC42SE2, FGD4, MTCH1, ENO4, POMT1, ALDH3A2, HSDL1, HMGN3, PPP1R26, SGSM3, NRM, CSF1, DPP7, BCL2L11, SLC67A2, PGM3, ELMOD3, PSMC3, TFIP11, LOC112694756, LMO2, TPCN1, CTC1, SLC35A2, TRA2A, SLC9A6, VPS11, METTL17, PSME1, PTGES2, PLCG1, SFXN3, FHIP1B, TMEM67, OGT, HLTF, CCNDBP1, MT1E, THBS3, ZBTB37, SIMC1, GPR135, CYLD, PCK2, ATP11B, CCBE1, CAMK4, ATP6V1E2, SSR4, PRPF40A, SRSF6, ZMYM5, USP20, EEF1D, RHBDL1, NOTCH2NLB, SCRN2, TMEM86B, FN1, ANKRD54, XPC, NAA60, CCNQ, BUD23, TUT4, CHEK1, HMSD, DCUN1D1, UPF3A, CAPN2, SLC46A3, LMNA, C21orf58, YIPF2, TNFRSF10B, EMP1, TTC14, FIRRM, TRMO, AZIN2, ZNF280B, GCAT, RASSF7, CAPN12, DDX41, ATP5MC3, STX3, NAPA, ELOB, THTPA, HERC4, CSNK1G2, DCTN2, ARHGDIA, PRIMPOL, R3HDM2, GABPB2, FMNL1, PJA1, DERL2, GRIN3B, RELCH, NT5C, ZWINT, MRE11, PPFIBP2, RBL1, KAT5, STAB1, TCERG1, RBL2, UBL7, SYTL2, GPR137B, ITPRID2, ANO9, FBXO44, ACAD11, ZNF384, TASOR2, AMT, CCDC159, ZNF587B, USP45, EXOSC1, MLF2, ZNF600, SKIL, CDV3, P3H1, IRF3, CCDC120, CHRD, PTAR1, CCDC107, LOC102723564, ZNF621, CYBC1, PLPP5, TTLL6, MANSC1, RGL2, HTATIP2, ABTB1, CCDC62, PFKP, BTBD6, TRPM2, LUC7L, DCTN1, TIA1, CCDC82, YJEFN3, CERS4, LOXL3, SLC25A25, RDH13, USP30, LOC730098, FBXO11, REX1BD, KXD1, MMP24OS, SPPL2B, OSBPL6, DXO, MRPS18A, GLRB, RNASEH1, ACBD4, ZFYVE28, TMEM74B, ARHGAP23, WDR27, WDR54, CREB1, HACL2, GTPBP3, ZNF44, ZNF439, TAMM41, ATP11C, EXOC2, ZFP62, KIFC2, DENND6A, ATXN2L, DUS3L, ZNF319, ZNF280D, MOV10L1, RWDD4, TWF1, PSMD11, CMTM4, DQX1, WDR5, PTCD2, TRIM5, SNRNP27, PPHLN1, KDM4C, MOK, ABHD12, IDH3B, LBHD1, CIAO2A, CIAO2B, DIAPH1, PFDN6, NMRK1, RNF6, TTLL3, RAN, SRSF8, EIF3B, METTL22, AGO4, TRMT13, NDUFA10, ARL13B, SREBF2, SLC26A2, KCNMA1, METTL5, SH2B1, NUP43, ZDHHC11, ABCC5, PPP1R13B, NPRL3, DERL3, TOMM40, DRG2, MROH6, PRKCE, SIRT7, STAMBP, POMGNT1, ZNF266, DET1, SHFL, FHIT, BAIAP2, ITPRIPL2, CLMN, NAP1L1, GMPR2, GPALPP1, DCAF7, SET, NECAP2, DISP1, TSPAN17, ZNF740, FBXW7, POGZ, CDKN2D, MGAT4B, ZNF558, HNRNPLL, CRY1, PCYT2, IL18BP, FANCL, METAP1D, MDK, EXO5, PLEKHG4B, CASP1, SETD5, LYST, WASHC2C, ZDHHC23, TMEM239, SCML2, DDX39A, TTC23, HS3ST3B1, PSMD13, ANGPTL6, DZIP1, N4BP2L2, RPL27, LRRC41, MBD6, SLC30A7, C2orf81, CCDC92B, ZNF226, TAFAZZIN, NAA16, MPPE1, FRS3, RUFY1, BAZ2A, BHLHE40, RNF214, IFT88, SLC29A2, RASAL1, SFPQ, MARK2, UVSSA, FXYD5, PTPN7, PDLIM5, TMEM268, ATP6V1B2, CC2D1A, SLC25A26, MYADM, ABHD11, APBA3, MTRF1, PRPF38B, S100A5, WIPF1, CCDC57, PSMC5, GARIN1A, SLC66A1, CCDC88A, BICD2, AKAP8L, PRRT3, DNAJB12, MDC1, SHROOM1, HUS1, MIEN1, MTHFR, CRIP2, CSNK2A1, CNRIP1, JKAMP, AVIL, NDUFV2, SLC10A7, SEC16A, CCPG1, GFM2, NDUFA2, CTNS, TMEM94, FIBCD1, ABCF3, SSBP4, TSNAXIP1, IMMP2L, C6orf141, ZFAND2B, ZNF79, ESYT3, RHOT2, TRABD, DCAF10, SF1, SLC7A10, TRIP12, PGAP6, SUMO1, TRPC4AP, WTAP, FMO5, IFNAR1, PARG, FKTN, EPPK1, SPTBN1, OTUB1, FUZ, HES5, ZNF133, GOLGA8A, AP1S2, GLG1, ID1, SLC35A5, NSMCE1, GLYCTK, FBXO25, TNFAIP2, LMNTD2, MIDEAS, ZMYM2, CYTH2, AKR1A1, ATP2A2, MCRIP1, TTC9C, DMXL1, TTLL11, ZNF12, SMARCC2, CYC1, RPL41, ZNF350, TAB3, AP1G2, PACSIN3, ZNF525, CD47, TROAP, NVL, SGSM2, TRMT2A, LYSMD4, GPC5, STAT3, TENT2, RETREG2, SNAPC3, CPSF4, ARRB2, GLOD4, CLDND2, BEST1, CILK1, CPSF1, PHF6, RECQL4, CEP95, FAM177A1, MECP2, PHYHIP, MIF4GD, DYNC2I1, CERS1, SLC35F5, COASY, TRA2B, HMGB1, AKR1B1, PPME1, RBM39, RNF138, HLA-E, LRPAP1, VPS18, ARHGAP45, TOP3B, DPH7, RPS17, B4GALT3, SRSF1, ANKS6, FCHO1, TMCO6, TBXA2R, CORO1A, NIPAL2, VPS4B, MEMO1, THUMPD2, SPNS1, DERPC, DNHD1, BRPF1, KDM3A, AMBRA1, AMDHD2, DENND10, MRRF, ZNF76, GRHPR, TCF19, POLL, PRPF18, NBPF3, ARSJ, HOXD8, USP39, GDA, SEPTIN4, MITD1, APOO, ASL, RELA, RIC8B, PLXNA3, GSTZ1, POLR3H, RPS6KA3, GRIP2, WDR45B, TMC8, MARCHF6, IKZF4, RPS27, CARS1, WNK2, CEP295, ADARB1, SLTM, ZBTB21, ZNF563, LYG2, WDR59, SGSH, INTS3, RNF207, ASCC2, AEBP2, EZH2, C14orf132, GANC, TSLIG2, TGFBR3L, MSL1, ZBTB32, PPIA, CHMP2A, ZNF160, ZNF747, ZNF234, CCDC88B, TMEM218, CLPTM1L, RHBDF2, GALK2, COCH, SNX6, DLG2, SMARCD3, RAB29, APOBEC3C, APOBEC3F, ANXA8, ELAC2, PITPNB, TMUB2, RFC5, TRIM13, SNURF, PPOX, RPA1, CTNNB1, ADAM11, SLC41A3, CD274, SLC10A3, ZNF274, CSNK1D, PRMT7, NPM2, HARS2, ZNF462, RPS6KC1, EFR3A, TENT4B, SLCO3A1, CDCA8, ZSWIM7, DUSP22, KRT80, ERICH1, PLD5, MED1, ARHGAP26, TPI1, EFCAB7, DENND6B, DCAF1, SMUG1, SUDS3, FLOT2, TMEM139, NUP210, NFKB2, RAP1GAP, RIF1, ATAT1, HNRNPL, CD27, SMPD2, BTD, IFI6, XPO6, ZNF7, PDZD11, XRRA1, SPTLC3, RMND5B, ESPN, VSIG10, CLEC4F, PSRC1, BTBD19, ACTMAP, ZNF862, GAPDH, MBD5, SHARPIN, ACCS, MYCT1, TANC1, CDK2AP2, P2RX7, WASHC1, ADRM1, PRDM15, SLU7, EIF3C, POU5F1, LRATD2, ACTN1, PHF8, ZC3H11A, SLC66A3, ERGIC2, EIF2A, EDEM2, PRRC1, CORO6, CTDSPL, SFI1, PARN, PIDD1, KLF8, MBD1, TSEN2, HYOU1, PAFAH1B3, MRPS12, TRMT112, ARHGAP33, WDR46, DUSP28, DDIT3, COL9A2, CFAP69, ZFYVE16, STAT2, SNX5, CATSPERE, ZNF142, BAX, CSK, CENPL, RASSF4, FAM219B, AK1, EPB41L2, ULK2, SIGIRR, HNRNPA3, POLR3C, PIGZ, HRAS, SLC25A37, ASXL1, PPA1, MLEC, NEIL2, OSCAR, C19orf12, CELF2, CARD8, RP1, RSPH3, QKI, TMEM144, ISCU, GATAD1, APEH, TXNIP, LKAAEAR1, ILK, TNFRSF18, SZT2, FADS3, PPAN, FSTL1, TAOK3, GIPR, PCID2, PIP4K2C, C1orf167, ATG4B, MPDU1, SLC5A2, LDAF1, DGKA, MEI1, DCTN3, NT5C3B, COQ7, CHPF2, AHNAK, ENO1, TPM2, AIRIM, EWSR1, AKT1, PHTF1, HELZ2, UXT, RAB40C, SLC25A13, HCFC1R1, ZNF431, SAFB2, MKNK2, DPH2, TRIM45, LPCAT4, FAM111A, SECISBP2, SMIM7, GCDH, NKTR, GTF2F1, MEX3D, GPHRA, ANKFY1, IFI44, ZNF512B, SYTL3, AP1M2, LONP1, ALDH18A1, JMJD8, ADCK5, EIF5A, ALDH4A1, ERO1B, LARGE2, MAP3K4, TIAL1, RNF183, EOMES, COQ3, GTF3C5, KCTD17, PARP10, CAMTA1, RAB34, ASTN2, SRRM2, ZNF75D, HNRNPA2B1, ZNF711, PRP4K, LTA4H, PKM, ZNF714, AGRN, ST3GAL1, PTOV1, LMBR1L, NAA25, HAT1, IL17RC, SMOX, C1QTNF6, POGLUT1, RHBDF1, ATXN7L2, RABEPK, OFD1, RANBP6, PEAR1, CBARP, PRKAG2, ZMYM1, GATD1, PEX26, TMEM150A, TGOLN2, MSH6, ZFP36L1, TRPM4, NFKBID, RABL2A, HSPH1, EIF6, NANS, ZDHHC1, MECR, MBNL1, SEC13, GDPD5, CHMP7, DTNA, MICALL2, LYPLA2, PCOLCE, CACTIN, STAC3, TRAPPC2L, C5orf63, PDCD2, RHPN1, PYGO1, DCAF4, RCCD1, ARMCX6, ABCD4, RAB27B, FBLN7, ADD1, SLC68A1, POMT2, ZNF335, ZNF155, NXF1, FRMD5, AKIP1, SPACA6, MYEOV, BCKDHB, KCNK7, AAMP, HCCS, KDM6B, FBXO41, TSC22D1, ACAD8, ATF3, BRMS1, IL31RA, SLCO4A1, ZNF3, SHISA5, ASRGL1, ADAR, CATSPERQ, PRKD2, USP54, CAPNS1, GALNT12, ZSWIM8, CDCA3, PARP3, C1QTNF12, COG4, MFSD11, SAMD4B, USP21, SUGP2, ARSA, PLIN2, B2M, AHCY, PLEKHN1, LPIN3, RAD23A, ZNF48, PAAF1, UBE3A, POLD2, ERCC2, SNW1, STRIP2, OGFOD3, NUDT8, OGG1, ERCC6L2, N4BP2, SUN2, ZNF438, DLL3, CHAC1, SP140L, TTC31, ANKRD36, MIB2, SPRTN, CLK1, SMARCAD1, DALRD3, TCEA2, GOLGA7, HP1BP3, L3MBTL1, ZNF710, FNIP2, OTOF, CCDC78, RAB3IP, ATP7B, ZNF333, IFT122, HFE, TMED4, LRRC8C, TGFBRAP1, DNASE1, TBC1D24, WDFY2, TUBG2, SSRP1, EML2, CELF1, TMEM9, NACA, PTP4A2, PSME3, TMEM59L, SDHA, GK5, NETO1, BEND7, TRAPPC11, RANBP2, GPATCH8, EVC, SPIDR, MMS19, NEU3, CFAP119, B9D1, MDFI, LMO7, TRMT11, CBS, MIEF1, ZNF418, SLC7A6, BAZ1B, ANAPC10, TRNT1, PLD4, VPS37A, APH1A, DKC1, AMPD2, RBM34, SRSF2, TOR2A, ZDHHC21, HPS1, RPL10, METTL3, ANO8, CHD1L, CCDC17, INO80E, SLC37A3, SEPTIN3, LRP10, PFKM, DPP9, CCDC125, NECAB3, IGFN1, CTPS1, CALB2, AP4B1, SLC33A2, VPS54, NOSIP, UHRF1, SNX21, MATN4, GPX8, ARHGEF7, MINDY1, CRELD1, CDC16, SLC22A31, DELE1, RAVER1, COA1, NAGK, SDCCAG8, CRB3, R3HCC1, ISYNA1, TMEM205, COMMD4, BCAT1, MAD2L2, ARRDC1, ZNF561, TMEM175, MCIDAS, HINFP, DNAJB2, ADAMTSL5, GPR108, SLC35D4, SNX16, ZNF879, CHTF18, ZNF429, MED23, ARID5A, UCP2, MOGS, ADM2, OSBPL7, RHOBTB1, ZNF396, DUSP23, ACAA1, BCLAF3, KIN, SLC8B1, NOP14, MCMDC2, SLC16A5, GPS1, ERO1A, LSS, DOK4, FLII, RUMY1, SRSF10, KAZN, IDUA, TMEM243, PABPN1, NDUFS2, YTHDC2, OXSM, VAMP1, ALAD, BTBD1, ADAMTS10, HADH, NSD1, MAN1B1, SAP30BP, FUT9, SAT1, PRKCG, MSANTD2, SLFN13, C8orf33, STOML1, DVL2, LAT, SAMD8, PSMC2, PRPF40B, RAET1E, C14orf93, TRIM14, RBMS2, SLC25A29, EXOC7, ZNF644, NAT9, KCND1, ULK3, ZNF316, LETMD1, AMZ2, HMGA1, GSTK1, PLEKHG2, LDLRAP1, ZSCAN26, KMT5B, PAQR6, SLC25A39, JRK, TARBP1, SLC11A2, PCNP, RBM5, FBRSL1, PDPK1, DOK1, DOT1L, SAXO6, THOC6, CHN1, EMD, NFATC4, KLHDC3, TAF5L, SPSB2, CCDC66, LDAH, PTPRO, RPL29, FIGNL1, GIGYF1, NT5DC2, AP3M1, KRABD5, METTL23, KRIT1, SEMA4G, RPRD2, HAGHL, VPS28, TAOK2, CCDC28B, YPEL3, UBXN1, ABCA2, GCH1, RANGAP1, IK, RALGAPA1, YDJC, NUDT16L1, CBFA2T2, MAGI3, RAB24, SIRAL2, C2orf68, REC8, SCFD1, FBXO3, CSTF2, CCDC74A, NCDN, DDX11, PYROXD2, ABI2, MLC1, HDAC9, ATOSB, PSMC4, CDKAL1, ZCCHC14, TMEM161B, CPT1B, CFLAR, NOL8, PCBP4, LUC7L3, RNF126, KCNH8, TPM1, ATP5IF1, MTMR11, TECR, MTERF4, TBC1D16, BICD1, MTA1, LONRF3, PTPMT1, SEPTIN1, FBXL15, UNKL, ZNF654, SF3B1, NIPBL, ZBTB40, MRPL52, GEMIN8, ENDOV, TMEM219, PPARD, ORC2, RSRP1, PANX2, ATP2A3, FAHD2A, USF2, MATCAP1, CKB, CRKL, FIBP, NT5C2, TXNRD2, TTI2, TMEM221, SH2D3A, PSMG3, TOMM34, MROH1, ADPRH, IRF7, SHPRH, ZNF704, ADAM17, ZNF248, CDIN1, INTS15, ENGASE, COMMD7, SNED1, SEMA4C, PCSK7, KCNC4, PMAIP1, ELOVL6, NCBP3, ARFGAP1, PTPN18, DUS1L, RIMKLB, UBP1, CIAO1, ACBD5, SLC25A1, VAMP4, SEC14L1
